Paper: PMC8701748
Source: Rummagene, which extracts columns of genes from supplementary tables. Genes are given as human symbols even where the study used another organism, and not in the table's order.

Column: genes-12-01982.nxml--Human_Ortholog
Caption: We identified 27 genes coding for cytochrome members among DEGs (**Table 4**)  DEGs that encode for a member of the cytochrome family. In total, 23 out of 27 DEGs are related to the Cytochrome P450 subfamily. A negative differential expression level means that this gene had higher expression in young age flies compared to its expression in old age flies. A positive differential expression level means that this gene had a lower expression level in the young age flies compared to its expression in old age flies. The first part of the table includes DEGs that are downregulated during aging. The second part of the table includes DEGs that are upregulated during agingCYP26B1CYP4V2CYP3A4CYP2J2COX7A1CYB5ACYP3A5CYP3A7CYP2F1CYP24A1CYB561D1
Genes (7): HAND2, FOXA2, CACFD1, CASP3, BIRC2, UBR3, ZBTB20

Column: genes-12-01982.nxml--Human_Closest_Ortholog
Genes (11): CYP4V2, CYP2F1, CYP24A1, CYP3A4, CYP2J2, CYP3A7, COX7A1, CYP26B1, CYB561D1, CYB5A, CYP3A5
